Paper: PMC8840921
Gene lists read by software from the paper's tables and supplementary files (Rummagene). Names were converted to human gene symbols, whatever the organism studied; row order is not kept.

Column: 12031_2021_1918_MOESM1_ESM.xlsx-AplCal_AlzGene_ALzgset_intersec-Unnamed_2
Caption: Of the 9000 putative orthologs, 2**1**  Supplementary file1 (XLSX 93 KB)
Genes (408): RFTN1 MEIS2 DAPK1 ADRA1A NOS2 ANK2 ARID5B CASP8 GNA11 MT-CYB SREBF1 SIRT1 PICALM ALOX5 FTSJ3 CYP2D6 SUPV3L1 SLC6A4 PIN1 EBF3 GCK CYP39A1 NTRK2 FDPS SLIT1 SCD APOD NAXE MT-CO1 CDK5 OGG1 SLC24A4 SGPP1 NUDT1 FABP2 HSPG2 CHRNB2 PSEN1 NEUROD1 DPYS RELN CSK TMED8 NCSTN NEUROG3 ATXN1 DDX18 CHRNA7 GREM2 CHAT HTRA1 PON1 IFT74 ANK3 CHRNA2 NDUFB8 EPHA4 ACOT2 GPD1 SERPINA3 TAP2 ARSJ MT-ND4L HMMR MTR ACSL4 NFKBIA ECHS1 CLPTM1 SETX SEL1L SRP72 CRHBP OTC CELF2 PMVK CHRNA3 GRN PAICS CECR2 IRS1 KNDC1 POMT1 MCM3AP GSTO1 TFCP2 KLC1 AASDH ACO2 MEF2A EVA1C M6PR MT-ND5 MPO AVPR1A FYN AGPAT1 PLCE1 TPH1 MT-ATP6 SOS1 LRP6 IFT38 PLXNA4 NDUFA8 CHRM1 CAND1 LMNA PLCG1 CYP17A1 ADAM12 TRPC4AP PPP1CC MT-ND2 COX10 TBP DNAJC12 OAT PPARG LSS TMEM132C NUBPL FERMT2 DGKB ALB FBP1 SORT1 HIF1A FRMD4A MTFP1 NDUFS7 MT-ND1 UBE2D1 GC NME8 MIF HNF4A ESR1 SORL1 KIF11 CCDC134 CAV1 ABCA2 PSAP PZP SLC11A2 MT-ND3 PTGS2 TFAM UBQLN1 BIN1 ADRB2 MT-ND4 ADORA2B LRP3 DYRK1A BCL3 RD3 KLF5 ADORA2A TRAF2 WHRN HSPA1B PPP1R10 NLRP1 LRP8 BACE1 XRCC1 MALRD1 PSMB7 NEURL1 TMC5 TUBB ENTPD7 NDUFS4 PNLIPRP1 APP KANSL2 TOMM40 CYP4F3 ALDH18A1 PON2 GRIN3A DRD4 TSPAN15 SIRT2 ACAT2 TLR9 UNC5C PRDX6 BCL2 LDLR KCNJ6 ABCB1 ABCA1 GOT1 GOLM1 MTHFR CAT VPS35 SLC18A3 HTR2A FOXO3 SIGMAR1 NR3C1 DRD3 TANC2 MAOA FAS NAT1 PARP1 SOAT1 RASSF4 CST3 OLIG2 CDK1 PCDH11X SOD1 GSTZ1 SNCAIP BICC1 PPP2R1A GSTP1 RUNX1 DNMBP CHRNA6 SAR1A GSK3B GSTM3 MTRR KAT6B FRMD6 CTSD IDE RFC1 SOD2 VCP ABCG2 FADD APH1A SMAD3 HCRTR2 GYS1 GBA1 ADAM17 PLG FLOT1 GSTT1 LIPE ABCC2 GLO1 APBA1 ACHE SEC24C PPP1R37 VLDLR NUMB LRP1 NTF3 TARDBP GAPDH DPH6 SNTG1 PRKAB2 TP63 TRIP4 NOS1 RAB7A DBH CYP1A1 ECE1 TCF7L2 BCHE GRIN2B ACE CCR2 NCAPD2 HMGCR TTBK1 NGFR FGL2 HSPA1L EIF2AK2 TACR2 SGPL1 ABCA12 RXRA CHST3 CHRFAM7A APBB2 DLST CH25H FOS INSR LPA DDX39B LRP2 PDCD11 NGB HMGCS1 GPX1 POMT2 MME INPPL1 VCL PPM1H LAMB1 LIPF AHR HECTD2 PPARA RPS15 TBX3 NDUFB7 SCARB1 SH3PXD2A APEX1 PON3 VDR LRPAP1 TMPRSS15 EBP AP3M1 PLD3 HBG2 PCK2 PFKM TLR4 MTHFD1 ADRA2B LIPA NCOA2 PITRM1 ADAM10 CAMK2D SLK ZCWPW1 CACNB2 ZNF628 YWHAZ DHCR24 NDUFA6 UBE2I A1CF SORCS1 ARL5B NCAM2 PPP1R3C USF2 CPE MYLK GRB2 KCNMA1 CBS COG2 HTR6 ABCG4 CHRNA4 XBP1 DLD HSPA5 NPC1 MEOX2 CLOCK CASP3 MT-CO3 CD40 PCSK9 NPHP1 LPL TLL2 HPCAL1 HK1 ABCG1 ADRA2A BCR MT-CO2 TLR2 MAPT PRKAA1 MINPP1 PTEN PPIL2 ABCC8 DNAJC28 ARSB PIK3R1 ERCC4 LRRK2 THRA BIRC3 ERCC2 PPAT COX15 C9orf72 ALDH2 NPC2 PSENEN DCHS2 CDK5R1 ACAD8 WRN ABCG5 EXOC2 PLA2G4A NDUFS1 GLOD4 SORCS3

Column: 12031_2021_Article_1918.nxml--Gene_symbol
Caption: well as elements of the proinflammatory toll/interleukin receptor signaling pathways such as MYD88, NFKBIA, MAP**3**  Gene orthologs downregulated in both Aplysia SN aging and FL LOAD. All genes downregulated in two or more aging Aplysia SN differential expression data sets and five or more in meta-analysis of human frontal lobe FL LOAD samples by Li et al. (2015). See Table 2 for column descriptions. A majority of shared downregulated orthologs are involved in one or more of the following processes: cellular cargo transport, endo/exocytosis, proteostasis, lipid metabolism, energy metabolism, mitochondrial homeostasis, and signalingAATMARF3CISD1CNRP1CYCDCTN6DECR2ELAV4EXOC8FABPHGDAP1GNAOGNB5HMCS1HPRTJUPI1KAPCAKCC4KIFA3LIAT1MDHCMP2K1MPNDNDUAANDUV1NECP1ODPBOTUB1PCCBPEX19PFKAMPITH1PPACRAB6ASAMCSCOCSNAGSNX4SPEESTAU2STUMSVOPSYN2TTPALTUSC21433Z
Genes (33): TLR4 PSEN1 NCSTN LRPAP1 MAPT CHRNA7 HSPG2 IDE PSENEN LDLR APP ACE GRIN2B CDK5 PIN1 MME EPHA4 BCHE DHCR24 LRP1 NGFR SORL1 ADAM10 APH1A ABCG1 CST3 PICALM GSK3B DYRK1A ADRB2 BACE1 APBB2 BIN1

Column: 12031_2021_Article_1918.nxml--Human_gene_symbol
Genes (27): DCTN6 OTUB1 MPND CISD1 TTPAL PCCB STAU2 SLC12A7 LIAT1 GNAO1 ARF3 SCOC STUM CYCS SNX4 HPRT1 SYN2 EXOC8 RAB6A CCN6 GDAP1 SVOP DECR2 TUSC2 SLC25A26 PEX19 GNB5

Column: 12031_2021_1918_MOESM2_ESM.xlsx-AplysiaAgingDE_Li_intersect_ful-Hs_Gene
Caption: five of the FL LOAD studies and two Aplysia data sets. Of these genes, **2**  Supplementary file2 (XLSX 790 KB)
Genes (1539): PAF1 NOVA1 RBM19 TWF2 UTP11 KCNH7 VNN1 OCA2 ITIH2 FBXO9 ASCC1 PCCA NELFA FBN2 GOLT1B SREK1 CLN5 FGL2 CAP2 PAK1 ADPGK AREL1 CIP2A MBTD1 EVA1C NUDT7 RECQL4 ANK3 TNFAIP6 MORN5 MCM7 UBE2H MGST2 RNF40 NIT1 POLH EEF1A1 SCOC SPSB3 UNC79 NXT2 MKNK2 ATG7 NEK2 EMC7 ABCF2 LRP12 KIAA1217 ULK3 MATN4 RTN4R SYT16 MORN3 FBXW2 BRK1 GOPC ISOC2 UPP1 VPS25 GPHN PEAR1 ZMYM4 PIF1 DLX1 STK36 PCNP FMC1 APEH XRCC6 KDM5A PRRT1 RGN IFT27 ORC5 EBNA1BP2 RSPH1 NPHS1 DRD2 DGKI SYT15 DTD1 SULT1B1 ZBBX STRAP RABL3 GYS1 INPPL1 PEX19 KCNK3 RD3 PLB1 CRHBP MDH1B CNOT9 TRIP4 HMCN1 PTGR3 BCAS2 CHST3 APEX1 RBM12 GET1 POMT2 XIAP RIC8A HERC4 PCDH9 GNAI2 ROBO2 HBP1 RHOQ PLCB1 SRRM1 POLR3K PTPRR PRPF3 PPWD1 TMC5 ITIH3 ICA1 TUT7 ATP6AP2 FBXL7 DPYS RCC1 KCNQ1 DUS1L SRSF4 FZD4 UBXN4 RBM48 MYO7A TPCN1 UBE2S BBX CSN3 TLR5 MVP TERT LITAF OVOL2 CPT1A ACLY FDX2 P4HA2 SLC49A4 MTCL1 HYKK PIGM FLII YAP1 PGBD4 DCAF1 MIDN FOXF1 MYO16 CDK2 DCTN5 SKP1 VPS4B RWDD1 HYI AADAT NR1I3 STAM RPAP3 TNIP2 BUD31 P4HB VWDE HEXD DOK7 HTRA2 SCAI ABCA2 IFIH1 SFRP2 IL3RA ALG14 RAB1B CSK OAT AMD1 DUS3L ARMC8 PRSS16 GNAO1 TLR2 PPIP5K2 MLST8 ZC4H2 CCDC51 CLN3 YPEL5 DDX28 FBXO16 CHAC1 BAZ1A PLAC8 NOL4 ABCE1 IDI1 TUSC3 WNT5A TCAIM PARD3 COL4A3 PIGN NPSR1 THOC7 CDON BOLA3 B9D1 ZEB1 ELK1 LDLR RSL24D1 CTRL CHIT1 KLHL9 CCND2 AUP1 SYT1 XRN1 STT3A LMO7 MXI1 ALG13 ATP5MG RAB14 BBS5 CUL1 CDC27 CSTF3 NOP14 GRM7 IPO5 TSN NUP42 ACOT9 ZFP69 BIN3 CHAF1A LAMB2 ACSL6 XBP1 VBP1 OBSCN TAF9 ITPKB KIFBP PNKD NLK MED19 MOB4 PSMD8 SMAD3 SCN1A MRE11 TBXAS1 NEDD8 RAB2A PCLO KAT8 LSM1 PARPBP DCTN4 CRYAB BPTF GALC JKAMP VAPA CALM3 SVIL PER2 GEM TSR2 G3BP2 BIRC7 SRP14 NMD3 PCCB ESS2 RPP21 PTGR1 DRD5 SYT7 NFIL3 PGAP1 XPO7 NAV3 GRIK4 PDCD5 GPHA2 MUC1 MTPN WDR76 ACADS MSMO1 RIN2 CHP1 PRPS1 MYO6 TTC1 DUS4L PPIB SLC30A3 CNR1 HM13 ATP5ME COPS8 KMT2E ZFHX3 NFKBIA FBXW9 SNX5 PARL MYB MAPK8IP3 NHEJ1 AAGAB STOM PFDN2 GNAI1 TIMM8B TTC13 ILK LRP4 CPSF2 ACSS2 DPP9 CPVL LCMT2 RBM17 PINK1 UBE2W FBXW4 CNNM4 NUAK1 DNHD1 MORN4 EPHB2 TAMALIN GMPR2 ELF1 MED31 SBDS PLPP1 FBXL2 TAF3 KEAP1 CD9 HYPK TRIM2 DECR2 IRF2 FGGY PARP2 CSDE1 CCNB3 BRD8 PHB1 GRM8 PHAX ARL3 TRIM9 UBE2T REC8 TM2D3 SMC3 ATG12 DENR SCYL1 DOP1A PEX16 GCN1 CEP41 HEY1 PGM3 EMC6 TSPO APOD DAPP1 SESN1 HADHA CAAP1 USH1C TM2D2 CLCN7 BEX3 RBM7 SBK1 TRAM1 TRAK1 BTBD6 CEP83 SUMF1 CNOT2 CKLF FUT1 EIPR1 PPME1 TOP2B CDK9 AP4B1 ABCB7 LBX1 CDC40 HEXA PHF24 MYD88 GRIA3 ARF6 AGO2 RCAN2 TRAF3 EMC4 PIN1 TLN2 GCH1 ASZ1 COX18 WIF1 FUT3 GRID2 FZD1 ATP6V1D REPS1 COQ3 LIAS IVNS1ABP CAPSL BCAP31 DHX37 GLDC COX16 PRDX5 WDR1 SIL1 NWD2 FURIN CHDH HSD17B10 ZMAT2 CTNS GALR2 KIF9 BATF3 ADHFE1 SOX5 PPCS ATP6V0A1 BMP1 CBX4 TNIP1 CCN1 CCN6 MMAB RBM6 STX12 LAT2 LYN PIGB MKX NAT10 BACC1 CNTN4 SULT1C2 TEP1 SMC5 NTMT1 SIK3 BUD13 WDR25 MOB1B DERA TNKS GRTP1 CZIB STX18 RAB3C CASC3 PTPRA PHPT1 PRKN AIF1 BDH2 TADA1 PROX1 TRPC6 MET TBL3 CTBP2 DCAF6 SPART RSAD1 PPIC ATXN10 HUS1 NIT2 EIF3L EGR1 TNNI3 SLC31A2 OTC RAC1 FDPS NHP2 NDUFAF1 CAPZB LMF2 HNF4G DHX58 WFS1 MEF2D DMBT1 RARB CLCC1 PALD1 MFSD6 FBXL6 MZB1 SVEP1 CRYM SYT10 DHX57 FEZF2 HVCN1 PON2 ADK NAA20 HES1 SPAG7 PARG GCNT1 SERPINA3 RP2 POLR3A TLR4 APBB2 KLF6 PON1 MTX1 COPB1 BSCL2 ABCF3 GLOD5 TNIK MYO3A UXT RO60 ENY2 PLPP2 DDOST GALR1 ZNRD2 MCM5 PI4KA SPDEF TTC3 ZNF71 PFDN6 SRRM2 BECN1 SLC30A7 NUMA1 ASH2L SMYD3 MEIS2 PRDX3 TLL2 STPG2 FIS1 ARSB GNL3L CTH SF3B3 NFKBIE KCTD9 NRCAM DNM1L FAXC RXRA PLOD1 RAP1GDS1 AKAP6 ARF3 PDE8B ACSL4 PABPN1 PPIA IFT74 MED7 ZNF76 DPM2 BAMBI HGS ABCF1 UQCC1 ARIH2 COPS7A AOC1 PGM2 PAK6 GOSR2 COA7 MAPT PIGW CISD1 LIN37 ITPA TTBK1 PTS BPHL GET3 DMXL2 SIX4 TRPC3 SPEF1 MCHR1 MGAT2 ACAP2 GRK5 STUM ACOT1 AP2A2 BOLA1 CKS1B QDPR FREM2 DOT1L ANO8 ESCO1 NGB AMZ2 NAV2 CASD1 CHEK2 TLK1 NTPCR BNIP3 ANXA11 GDAP1 GAR1 HNF4A ANK1 BAG4 FMO2 PCSK1 FLNA RPAP1 HPRT1 OLFM2 PECR ABCA1 CNN3 CDK20 EAF1 MMGT1 DCTN2 ATCAY LMBR1 RHPN2 PIM1 CSF3R RFTN1 SOX4 BANP RIGI TMED1 RNF31 PARP3 UQCRC2 KCNC3 KIF17 AIP NEK10 SLC10A2 TYW5 LIMK2 RAN AP2M1 RUSF1 MZT1 MORC2 BACE1 MYL1 LDB2 CDC42 TIMM10 LMBRD1 ISOC1 ERC2 PLCE1 TBL2 KLF1 SKIC8 BCOR MSH2 ANK2 IFT52 ALG2 RREB1 PLIN2 RTN4 RGS12 NDRG1 RBM47 IDS MON2 RUFY4 GLRA2 ZNFX1 PFDN1 COQ6 IFI30 WDR3 ABCC3 SGCZ PORCN APOBEC3H TRIB2 BCCIP DHRS4 NT5C3A ITPK1 TFCP2 GRM3 LSM3 NCAM2 EFHB DHDDS SCARF1 CLIC1 FEN1 SNX24 TPST1 GNA13 MDN1 NAA50 SCN2A NXNL2 ATF4 NUDT6 TLR3 CD109 DDA1 WDR81 QKI TREX2 ZUP1 MPND GSKIP IDH3B GPS2 WDR46 WAC RACK1 RAB32 UPB1 HOGA1 GLDN MTX2 CBR1 WDR41 PDCD2 CPEB1 CNPY3 CTSV ADCK1 TIMM50 VRK1 RHOJ CDK14 RITA1 SDHA MPC2 DHRS2 VLDLR RTF1 RMI2 LYRM1 LDB3 KCNK1 DDX18 MRTO4 ISYNA1 DHX36 SF3B1 FADS2 RUNX1 SURF4 SLK MKKS LAMC1 MGLL UBE2N TOMM20 ECH1 CPLX1 PPIF RFT1 CHD1 CPNE8 CASZ1 C3AR1 SFXN1 PGAM2 VDR MFSD1 PCSK2 CEBPZ NSDHL MED15 CYGB RAB6A ARL2 FANCF TRAF3IP2 GPR19 ERBIN SLC25A27 SRSF1 FEZ2 ZIC1 NPDC1 MYLIP EMP1 SIDT1 SCLT1 ATP5PF PTGES2 CALCR TUB COPS4 AMN1 MCM4 LCMT1 EHD1 CPT2 PEX7 NAA38 ARMC3 GRIA1 QSOX2 HAGH DDAH1 CRY2 SPECC1L NSUN4 ANO1 RCN2 TDG JUN MRPL58 H1-0 NEO1 SYN2 SNX8 SOCS2 TPPP2 SYVN1 APBA1 MPV17 GCAT TSNAX GALM MAFF IDH3G JMJD6 SLC25A15 TTC36 ARPC5 EPS15 ALDH5A1 DCTN6 PARK7 SUN2 PTBP3 SRPRB SMG8 PEX3 NAMPT PIAS1 MARCO SMOX SLC24A4 RAB29 SUPT4H1 VPS28 MYSM1 HGF NOL12 NINJ1 COQ7 TKT ARSJ CAV1 LAGE3 NOS1AP PRPH2 TOR1A ARL4C RAB7A ENSA C2CD2 ALG6 HIF3A NEGR1 BRI3 PPP4R4 NRSN1 PBLD POFUT3 FYN MTF2 SYTL2 PHB2 TLE4 DZIP3 DRAM1 ATG2A RPGRIP1L PTPRF ARRB1 TLR8 MED10 FBXO11 AIFM1 UQCRQ COX15 KLHL6 GRIA4 XYLB HSPA9 SKI RBBP6 LYRM7 COA1 SC5D ASCL4 GFM1 FOXG1 HLX RBKS MGST3 GON4L ENAH GRHPR KCNH1 KY BPNT2 PDE6D LAS1L TAB2 NAA10 OTUD5 ZPR1 ARL14 NFE2 SYNJ1 ARPC2 TRABD GULP1 UCHL5 RHOA TMX1 MDGA1 CWF19L1 SCRN3 FOXD4 HELZ MED27 H2AJ OGFR IRF8 GALK1 TES CASP7 PPARA GAK ABCB6 PALLD TMTC1 LARP6 ATF7IP SPMAP2L ICE2 BIRC2 SCPEP1 JADE1 CDK7 DDX23 DRGX DLG1 FLCN GNB5 NFASC NPY5R ARV1 P4HA1 AKT3 PTAR1 CYLD CNTN3 LSM4 WDR12 MYO1D OTUB1 MTAP TNS3 EXOC7 TMX3 ERAP2 ADCY9 ITM2B SRP68 LAMA5 AGPS AP3S1 TENT4A MEN1 PGAM5 TRIM3 RMND1 DCTN1 INSR SNX30 FCGBP NDC1 MECOM NIPBL GCSH FRZB HACL1 RXFP1 OSTM1 WDR6 PTTG1 RERG CRYL1 PDE12 ADIPOR2 ELMO1 LSS CETN3 CLPX TBCC EEF2 CTSA DDR2 IP6K1 AGXT2 ATG2B EP400 UCHL3 P3H2 PLK2 TTC31 ADCK2 DHX8 ETFA TNXB GSTA3 DLD KLF15 BCL3 RTCA KCNC2 EFL1 DCLK1 NETO2 RNFT2 NELL2 DDX42 CDKN3 FMO4 DLEC1 ZFX ALG1 NCAM1 TDRKH FOXJ1 LGR4 DCPS DCAF4 SYNE1 MAF1 MEAF6 PGPEP1 ADCY5 ERI3 CASP3 CYB5A FRMD5 TBL1X TOMM22 GCHFR SNRPD1 SARAF FAF1 TNPO1 EXOC2 UBE2F NRBP1 SPG21 TAF13 DAG1 CDR2 IRAG2 PTCD2 MMEL1 GRIK2 MSTO1 GABPA FSTL5 CTU1 SMIM8 NRBF2 UBA5 ATOH8 TFPI CASP8 STAU2 TMEM9 VPS53 SNX4 PTGR2 OPA1 PAN2 PHYH EMX2 THAP9 DRG1 NLE1 PPM1D DGCR6 BMPER MANF PBX1 FYRD1 TKFC SMG1 FIBP HSDL2 MFNG PMS2 RYR3 RPE TASP1 TPD52L2 TAL1 RNF11 KDM5B RAB13 SAE1 EMC1 H2AZ2 PDIA6 CYCS RPP40 RPN1 MSRA SGIP1 CADM2 UCK2 KCNA1 KANK1 ENDOV HID1 VPS4A FAT4 PCDH1 FMO5 SPCS1 HDC LRWD1 TAF1L MCCC2 WDR54 BDH1 CNBD1 DUS2 ADCY1 FLOT2 SGK3 LIN7B SOAT1 ADARB1 SPAG1 UXS1 HAUS6 VAT1L AQP2 EGFR PROM1 BRF2 TMEM67 MYRF GSTP1 IPO4 PSMG1 MATN1 ATG9A ACY1 ITCH EVI5L TRPC5 HPGDS SKIC2 PTER NPC2 PATL1 NLRP5 MBOAT7 SPON2 WBP4 BBOF1 RDH12 SLC66A1 PDCD6 NEK5 BNIP1 TOB2 OFD1 ATP6V1F CNTN5 RAB20 DVL2 CHMP7 MOS KCNC1 MEAK7 ASAH1 CDKL2 LMNA GLYR1 UNC5D TADA3 STRA6 BTG1 HLF BICD1 TECTA BATF NPR1 IMP4 BOLL CHST6 SLC25A26 FGF18 NDRG3 PLCD4 GPC6 POP1 FHL2 SYTL5 SUOX KLF5 TPRA1 CPNE4 CLPB MAF FZD5 BIRC3 STON2 EXTL3 SLC32A1 HMGB3 CTR9 PDE4D ACTG1 MRC1 BIRC5 SURF2 RBX1 SLC31A1 MFAP4 MAPK1 NUAK2 RFC3 AHCY ABCA3 CHKB TSFM FER SIAE SNTG1 SAMM50 RNF41 SLC12A7 PARP1 ELOC GRIK1 PARP4 SLC30A10 PERP NME1 SMG5 RAB43 GGCT HGSNAT UBE2M VWC2 TUBGCP5 GNPAT MT-CYB AFF4 AAMP TASOR NSF NUTF2 PAFAH1B1 KCTD5 CSMD2 HDHD5 NBR1 MKLN1 EXOC5 LGMN CD63 DPCD NPC1 DDX43 CCKBR PLCB4 TRUB2 PYGM MECR ABL1 DGKE SSH2 PPIH KCNJ5 FYCO1 DPYD IVD EHMT1 ACTB PPP1R13B ORC3 MPP7 PTH1R DHX16 YRDC TIGD4 EPHX4 AP2S1 ALDOA ACAA1 TBP ARPC3 YKT6 PPP1R2 DTX4 TRMT5 SCRIB KYNU WAS SLC25A14 MEP1A ERCC5 SCFD2 PGGHG MACF1 AS3MT NXN GPM6A PLS1 TTPAL FSCN1 FBLN1 SYK CIMIP4 AP3M1 STMN1 CNBP ARF5 RPAP2 MPEG1 ENPP5 SYT4 GUF1 CIAO1 IRF1 RIMS1 RHOT1 PTH CD82 GSTM3 ASB2 GNAL MYEF2 BDP1 VAMP1 MLXIP STK3 LCA5 TEAD1 MGAT1 MTBP CCR1 GSTA1 FZD10 RGS7 TAF1 DDX10 PPM1H ACVR1 FBXW7 GPX4 BAX PPT1 SOBP SSR2 RBP2 NALCN ERN2 ACP7 IRF4 RBM38 KCTD3 GGT1 MAK16 CHAC2 AIMP2 BRD2 POLR3F PIGZ KIF12 SLX4 FGFR1 PIGU GCC2 EHBP1 LDLRAD3 PXDNL EEF1D NFKB1 MTMR9 GRM2 LZTS2 LAMP5 NFAT5 DPP7 CNGA1 TOX3 RIOK3 HECW2 MKNK1 PSMG2 PHF10 GDF11 CIC MPI DPH2 COPS6 IFI27 CPSF6 MCPH1 VTA1 RMC1 EXOC1 ACACA IKBKE ACAD9 DUOX1 TRNT1 PIAS2 RAD21 RBM45 CLIP2 TPM1 UBXN6 FNIP2 OGA FOS AIG1 LRP1B IMPA2 DDB1 KTI12 LRFN1 PDIA5 DNAL4 ETV1 MCTS1 MAML1 SVOP MOXD1 SPNS1 TAF8 NCLN TUSC2 CPSF1 AP1S2 ASCC2 POP4 ESR1 RNF17 TGIF1 TMLHE KCTD1 LIAT1 SPEN PGK1 GLRX5 UBXN8 PAX3 AQP4 POLR2A MGST1 KMO FIG4 ADAR FUT7 LIX1L ECE1 TFRC NPFFR1 UFC1 IFT80 SGK2 QTMAN GRN RASEF CYRIB SAV1 VDAC2 EXOC8 SYT17 GLOD4 TMED9 ASNS COPZ1 ASIC2 PRDX2 NFS1 TLR7
